Paper: PMC10298087
Gene lists read by software from the paper's tables and supplementary files (Rummagene). Names were converted to human gene symbols, whatever the organism studied; row order is not kept.

Column: ijms-24-09830.pdf-0-ZNF7; ijms-24-09830.pdf-2-ZNF7
Genes (18): ZNF98, ZNF808, ZNF383, ZNF235, ZNF595, ZNF274, ZNF699, ZNF445, ZNF689, ZNF813, ZNF529, ZNF615, ZNF136, ZNF100, ZNF41, ZNF564, ZNF776, ZNF8

Column: ijms-24-09830.pdf-0-ZNF12; ijms-24-09830.pdf-2-ZNF12
Genes (18): ZNF841, ZNF419, ZNF316, ZNF460, ZNF124, ZNF778, ZNF257, ZNF614, ZNF620, ZNF816, ZNF701, ZNF181, ZNF543, ZNF708, ZNF44, ZNF140, ZNF567, ZNF34

Column: ijms-24-09830.pdf-0-ZNF17; ijms-24-09830.pdf-2-ZNF17
Genes (18): ZNF74, ZNF627, ZNF440, ZNF45, ZNF707, ZNF550, ZNF624, ZNF184, ZNF324, ZNF160, ZNF823, ZNF780A, ZNF485, ZNF845, ZNF264, ZNF724, ZNF182, ZNF569

Column: ijms-24-09830.pdf-0-ZNF20; ijms-24-09830.pdf-2-ZNF20
Genes (18): ZNF644, ZNF197, ZNF728, ZNF77, ZNF718, ZNF785, ZNF57, POGK, ZNF311, ZNF626, ZNF583, ZFP1, ZNF486, ZNF468, ZNF552, ZNF195, ZNF649, ZNF354A

Column: ijms-24-09830.pdf-0-ZNF22; ijms-24-09830.pdf-2-ZNF22
Genes (18): ZFP92, ZNF208, ZNF587B, ZNF90, ZNF554, ZNF789, ZNF655, ZNF736, ZNF480, ZNF561, ZNF317, ZFP82, ZNF669, ZNF721, ZNF417, ZNF681, ZNF84, ZNF250

Column: ijms-24-09830.pdf-0-ZNF25; ijms-24-09830.pdf-2-ZNF25
Genes (17): ZNF678, ZNF589, ZNF738, RBAK, ZNF101, ZNF562, ZNF555, ZNF211, ZNF430, ZNF253, ZNF490, ZNF726, ZNF737, ZNF320, ZNF791, ZNF670, ZNF91

Column: ijms-24-09830.pdf-0-ZNF33A; ijms-24-09830.pdf-2-ZNF33A
Genes (16): ZNF680, ZNF92, ZNF799, ZNF607, ZNF324B, ZNF107, ZNF227, ZNF493, ZNF749, ZNF566, ZNF684, ZNF267, ZNF558, ZNF764, ZNF432, ZNF878

Column: ijms-24-09830.pdf-0-ZNF33B; ijms-24-09830.pdf-2-ZNF33B
Genes (15): ZNF805, ZNF354B, ZNF697, ZNF611, ZNF273, ZNF229, ZNF93, ZNF688, ZNF512, ZNF587, ZNF792, ZNF121, ZNF441, ZNF563, ZNF766
